Paper: PMC11186850 (part 2 of 3)
Gene lists read by software from the paper's tables and supplementary files (Rummagene). Names were converted to human gene symbols, whatever the organism studied; row order is not kept.

Column: CNS-30-e14817-s001.xlsx-STable3-Unnamed_20
Genes (1951): CCL23, GUSB, OGA, HSD17B14, ENTPD2, PTGDS, DHRS4L2, SKAP1, ITPR1, ECHS1, MMP7, HEBP1, C2orf69, ENG, TDP1, ACADM, CD48, FGF5, LILRB1, GPD1, LPL, FABP1, IL17D, RIGI, SUOX, SERPINH1, CD36, YJU2, EGFLAM, APOA2, KIF1C, MAX, DDI2, LRTM2, IFIT3, PECR, TNFSF13, LRRFIP1, MYOM3, CPVL, IL17C, PADI4, FLT4, IGFBP6, LPCAT2, AGRP, CD200, TGOLN2, ADA, ATXN10, CD28, FCGR2A, SAT2, ENPP2, PON2, EGFR, ANG, RET, FHIT, CHL1, CYTL1, PTPRF, HLA-DRA, UNG, IGFBP2, USP8, AZU1, SELENOP, MECR, CEACAM6, GLA, PER3, SPTLC1, ALPP, TSPAN15, SERPINA6, MEGF11, EDDM3B, TCTN3, PCSK9, NMNAT1, CRISP3, IFNL1, DNPH1, ANGPTL2, ACAN, FSTL3, UBE2L6, APEX1, PLIN3, COL24A1, AMIGO1, FCN1, IGFBP1, CLEC11A, DSG2, PRTG, CA13, LYAR, PON3, DPEP1, ARHGAP45, NCS1, CTRB1, EVI5, LILRB2, C1R, ANXA10, TWF2, IFI30, RARRES1, C2, GSN, MAP4K5, CPXM1, CTSE, FGA, PLXNB2, HS3ST3B1, SIRT2, C1orf116, GLT8D2, CDH6, COL9A1, CASP3, LRG1, PRKAR2A, PFKFB2, CEP85, GALNT7, TNFRSF10A, PF4, APOC1, FAM13A, SCPEP1, MASP1, FABP3, CHRDL2, SPINT1, BNIP3L, CD84, CTSF, OGN, SNX9, KLK4, ADH4, PROCR, S100P, SH3GLB2, NEXN, ACTA2, MEGF9, CLEC4D, ITGAM, SFRP4, VEGFC, DKKL1, CSF2RB, MTIF3, TALDO1, PSME2, PRDX6, GALNT2, BST1, MGLL, IGSF21, CCL4, WASF3, TBCC, MINK1, CNTN4, CELSR2, A1BG, MCFD2, RBP5, PTPRZ1, ALDH1A1, IL22RA1, VTI1A, NAGA, ACY1, APP, MFGE8, SERPINC1, ZFYVE19, CA14, TPK1, VAT1, ERBB3, CD7, ITGB6, VGF, NT5C3A, CD109, PEPD, SCP2, CTSB, SIRPB1, TNFSF8, CHCHD6, HMOX2, NAA80, ASGR2, ACP1, SPRED2, GSTM4, IGFBP4, IFNGR2, CBLN4, EIF2AK3, PODXL, ICAM4, VNN1, FST, DNAJC6, SYTL4, SPINK8, KIT, HNMT, CRTAC1, LAYN, ADAMTSL5, PDCD1LG2, C1QA, ITGAL, MATN2, ANPEP, ROBO4, NECTIN4, PPL, MAP2, LTBR, ZP3, SIRPA, TNFRSF4, SHISA5, SUMF2, CEACAM5, EPS8L2, MPO, ANGPTL7, TIMP3, TRDMT1, ESAM, STX7, TRAF2, INSL4, CPA2, MFAP5, PCOLCE, ARHGEF10, SEZ6L, SPARC, CDCP1, INHBB, MEP1A, ADA2, COL3A1, CD276, ADAMTS16, SERPINA4, AXIN1, PROC, SERPINB8, C9, LRCH4, SLURP1, NBL1, APOM, SDK2, ADGRG1, CFH, EIF2AK2, SERPINA1, PLG, PDE5A, AMPD3, ITGAV, PACS2, GUCA2A, FLT3LG, PCDH1, PDZD2, SPOCK1, HYAL1, CD5L, TAFA5, PHLDB1, NUDT16, PTH1R, PSMG4, TNR, KLKB1, ADAM23, FCRL2, ECE1, SBSN, LRIG3, AHSP, TNFRSF8, HPSE, ATXN2L, SNCA, CRH, LRRC38, RGMB, SERPINF1, DTNB, CRYBB1, PCDH12, MUC13, DCBLD2, SOD2, ENO3, MAPKAPK2, LILRB5, IL12RB1, SCRG1, ELN, CCL8, CD200R1, ENSA, GFRA2, ACRBP, CERT1, FBN2, IDUA, TGFB2, LTA4H, GRPEL1, MCEE, OCLN, CHAD, ANGPTL1, EPO, AKR7L, TPR, REN, PTK7, IL6ST, PTS, CHMP6, MTUS1, SPAG1, CCL21, ITGBL1, SCARF2, CES3, HPGDS, AKAP12, MZB1, ADAMTSL2, CEACAM21, C1QTNF5, CD163, HGF, FKBP7, TNN, CD300C, PTPRB, FOLR2, ATXN3, CTF1, LCN2, OLFM4, CLEC1B, NIT1, SLC39A5, EREG, KITLG, CPM, ATRAID, LCP1, AAMDC, IL19, GP1BA, IGSF9, AIF1, KLK7, SORD, PGLYRP2, HIP1, GC, PALM, CNTN3, CD63, THTPA, NADK, FN1, STC2, IGF2R, NAGK, COLEC12, OSM, ING1, PDZK1, FAS, LRP11, GIP, DTD1, IL1RAP, CA2, PPP1R14A, LYVE1, CRYZL1, PNLIPRP2, RILPL2, CD14, SCLY, CALCB, FOLR3, MFAP4, CLGN, CCN2, ATP6V1G2, EFNA4, CRIP2, S100G, TGFBR1, NECTIN2, ANGPTL3, HGFAC, CCS, DYNLT1, PENK, GCLM, HBQ1, CRELD2, TNFRSF13C, PEAR1, CALCOCO2, SOST, DSG4, CA1, TEX101, FGF23, CPB2, SIGLEC10, CES2, HJV, NOTCH1, TOR1AIP1, CASP8, FGFBP2, CDHR5, GGCT, CEBPB, IGDCC4, CHGA, LEPR, BCL2, WIF1, NEO1, RSPO3, APOA4, KIR2DL2, CANT1, PRSS8, ART3, KLRB1, WASF1, VWC2, CD86, THBS2, CD300A, CDH3, NFKB1, AMBP, SOD1, TGFBI, LILRA6, NCAN, HS1BP3, SIGLEC8, XRCC4, ATOX1, FGFBP1, TNFAIP8, CCL17, SCG3, ACOX1, NTF3, SNCG, BCR, SV2A, TPMT, PODXL2, MSLN, RABEP1, THY1, RABGAP1L, GRHPR, SELL, MATN3, LRRC25, RBP2, AMY2B, CIAPIN1, RWDD1, UXS1, EHD3, ARG1, BPIFB2, LAMA4, TXN, CCL22, PCSK7, SFTPD, GM2A, SNX15, ITGB2, FGFR2, GFRA3, ADAM15, KLRK1, CEP112, IGFBPL1, CLEC7A, CEMIP2, GP6, SUSD1, TEK, ISM1, CLEC1A, NINJ1, CAT, BPIFA2, CCN1, IL12B, BTN3A2, DUSP29, EPPK1, DPT, FGFBP3, PAPPA, MCEMP1, AGXT, GPHA2, CEACAM16, SEMA3F, ERMAP, IGSF8, WFIKKN1, SULT2A1, CLPS, GNPDA1, ANKMY2, PDCD1, SSC4D, FABP6, FRZB, CNPY4, SLA2, LAMB1, FBP1, SLITRK1, MMP13, IL10RB, SAMD9L, CEACAM8, S100A16, METAP1D, DECR1, ROBO2, B4GAT1, PARD3, GZMH, EDF1, C5, BAMBI, ANKRD54, RECK, PDCD6, VASN, NUDT2, EGLN1, VSNL1, SEZ6, NUDT5, SIGLEC1, CALCA, PON1, DAPK2, ZPR1, SPRY2, HIP1R, PADI2, TFPI, CASP7, TINAGL1, SMPD3, CXCL13, MST1, HYOU1, SERPINB1, FASLG, SCGB3A1, C1orf56, PRDX3, CLSTN3, LXN, OPLAH, PYY, ACADSB, SORCS2, GGT5, ULBP2, IFNLR1, FCAMR, PKN3, CTBS, NAGPA, CRELD1, CLIP2, LDLRAP1, SHMT1, CTSH, CD1C, PSG1, PROS1, BLNK, IL32, CFI, SERPIND1, PECAM1, CCL18, CD300LG, AKT3, BAIAP2, F2R, DDAH1, VSTM1, FIS1, HRG, CALB2, CD160, VWA1, RNF43, TST, BANK1, REG3G, KIAA0319, NMI, PRSS53, FLRT2, ADAMTS15, CRIPTO, COL2A1, NRCAM, BTN1A1, TIMM10, B4GALT1, TREML2, LHB, IL5RA, CCDC134, PLXDC2, SERPINA11, BMP6, STK4, PHYKPL, TYRP1, CR1, PTPRR, ATRN, PPP1R14D, MAMDC2, DSG3, FABP9, EFNA1, ICAM2, SIGLEC6, COMP, SERPINA3, SOD3, GBP2, QSOX1, VMO1, SEMA6C, CRYGD, ITGB7, CPTP, RPL14, RABEPK, CHI3L1, NPTX2, KRT19, JPT2, GGT1, IGF1R, C1RL, MRI1, NHERF1, PAXX, BMPER, OXCT1, SDC1, CDH1, C1QTNF1, TGFBR3, LRIG1, ARHGEF5, ANXA4, ICAM5, AMIGO2, NPHS1, IL36R, CDH23, COCH, NPTXR, GALNT5, TPPP3, FCGR3B, CPA1, VASH1, CACNB3, PLAU, TNXB, GFRAL, FOXO1, APOL1, NPY, GRP, SH2B3, DRC8, CASP1, CXADR, CTRC, IL33R, S100A3, INSL5, CX3CL1, CXCL17, CST6, PSAPL1, CRHBP, DKK3, SERPINA9, CAPN3, VAV3, ERBB2, TNC, TYRO3, SCRN1, CHGB, ERN1, SLAMF7, ACYP1, CWC15, HAGH, AGRN, RSPO1, IL1R1, PIK3AP1, CNTNAP4, TFPI2, MYO9B, BCAN, PPME1, GSTA3, AMN, TNF, REG3A, S100A13, C1QTNF9, LTB, CA4, SLMAP, LIF, ANXA5, YOD1, EFHD1, SPARCL1, CES1, INSR, VPS4B, IFNAR1, SEMA7A, NELL1, CEP152, CA5A, AP3B1, CLEC14A, BDNF, BLMH, EPHA2, TFF1, LTBP3, NCAM2, ERI1, ARG2, DPP4, BMP10, BST2, ITGA2, CPA4, GPNMB, PLA2G2A, INHBC, NTRK3, LONP1, IL36G, CHCHD10, PRSS22, MOG, NPDC1, CEP20, FADD, PTX3, SELE, LY9, F12, RBP7, FARSA, MAN1A2, FGFR4, UNC5D, TRIM21, ENAH, FCAR, CA12, BOLA1, AIF1L, CCL2, ADAM12, PHACTR2, PRELP, SPINK2, NRP1, RNASE6, TF, OBP2B, GNAS, CDH5, CMC1, AP1G2, COL5A1, DCTD, ERC2, SERPING1, SUSD5, LCAT, KRT5, ITIH5, RAD23B, PLAUR, EPHB4, CSF2, SPINK6, SAA4, PDGFA, CDON, CHMP1A, CNDP1, ICOSLG, CDHR1, LRRC37A2, THSD1, SCARF1, CFHR4, PKD2, SLC16A1, SLC39A14, SELPLG, NFASC, IQGAP2, RANBP1, GFAP, CD55, MEPE, NOTCH2, GALNT10, FKBP5, SERPINA5, SLIT2, GNPDA2, LDLR, PNMA1, AGT, AARSD1, EIF5, CBLIF, ARL2BP, NFATC1, SPINT2, PLEKHO1, WFDC12, DOK2, VWF, GIT1, SDCCAG8, SFRP1, SEPTIN9, SIL1, CPOX, LTBP2, HSPB6, GOLGA3, CD33, CRISP2, PSTPIP2, IRAK4, KLB, APOBR, ITIH1, CD83, GPR158, GPIHBP1, SESTD1, TMPRSS5, PRTFDC1, CD59, LBP, TOP2B, TNFSF14, HPCAL1, AMFR, ACAA1, ICAM3, CXCL6, RIDA, COMT, SHPK, DDR1, COL18A1, PDCD5, KIR2DL3, RTBDN, DRAXIN, APRT, COL1A1, PPBP, SCGB3A2, CCER2, BCL2L15, PRRT3, THBD, IPCEF1, TRIM40, CLIC5, UMOD, IL7R, MINDY1, ASAH1, VAMP8, F13B, PTPRC, S100A4, SFTPA2, CPE, PRND, IL1R2, KDR, CSPG4, DNER, PAM, TNFRSF14, FCRL3, TCN1, TGFA, ST3GAL1, DKK1, CELA3A, LCN15, CGA, IL1RN, CGREF1, KLRD1, FTCD, MUC16, ECHDC3, EDAR, PRKD2, GORASP2, S100A12, ACY3, REEP4, SNAP25, TDRKH, CD248, PLA2G4A, SDC4, USP28, TXNDC15, MAMDC4, NHERF2, VWC2L, GRIK2, TNFRSF1B, IMPA1, PZP, MB, PCDHB15, CCL14, PTPRN2, CSF3R, BACC1, LGALS8, CD244, GPA33, DPP10, RALB, LEFTY2, CASP10, ALDH5A1, GNLY, CIT, CCL7, CNP, FAM20A, CENPF, DPP7, CEACAM1, THPO, TLR3, SORBS1, SGSH, HSBP1, PRAP1, RILP, REG1A, C3, CTSC, TYMP, FAP, ADGRD1, TREH, BTD, HSPG2, CST7, MCAM, TSPAN8, PLCB2, BLVRB, HEXIM1, SLAMF8, GZMB, DXO, FES, PGLYRP1, ASRGL1, CTSO, CD8A, WWP2, MANF, DNM1, IGFBP3, IL15RA, PIGR, TEF, MMP3, CST5, AXL, TRIM25, MGMT, RPA2, TP53, CILP, AHNAK2, FABP5, CRNN, ANGPT2, SPINK5, MNDA, CLEC3B, CCL3, CLEC10A, RBP1, PALM2AKAP2, AGR2, PRG2, CLC, PBLD, VEGFB, PTN, WFDC1, STX8, IL17F, MAD1L1, CD177, PCBD1, DKK4, TCN2, FGF2, CD79B, FKBP4, ASAH2, EPHA1, PCDH17, DSC2, FDX1, ENTPD5, CETN3, OMP, VCAN, SH3BP1, PLXNA4, ENTPD6, GMPR, DLL1, LAMP1, ZBTB17, VSIG10, EPHX2, DDC, NPL, ADAM8, PARK7, CLSTN2, GLRX5, RPE, CD58, SORT1, CYB5R2, PDIA5, C2CD2L, SERPINA12, RHOC, GRAP2, CD300LF, ENPP6, TNFRSF1A, GPR37, COQ7, EGFL7, NIT2, C1S, CD46, NCF2, SLC4A1, CPB1, DBH, MAVS, MVK, CLEC12A, TACC3, EFEMP1, SERPINE1, MEP1B, MPI, SIGLEC5, C4BPB, DSCAM, ITGB5, LSP1, TIMP4, COL15A1, OSCAR, ERBB4, TTF2, GSTP1, SMOC2, AFM, AHSG, RAB11FIP3, FOLH1, CALCOCO1, CAPS, WARS1, FSHB, FCER1A, PILRB, CCL25, CALB1, PAMR1, LYSMD3, POSTN, DNMBP, LAG3, LILRB4, CEACAM19, ACP6, RLN2, CCN5, CD5, KLK6, NPPB, PSRC1, MMP12, ECI2, VSTM2L, DOC2B, MXRA8, IDI2, ANXA11, PVR, LACTB2, IFNGR1, KHK, GPR15LG, CHIT1, PPCDC, KAZALD1, BCHE, FKBP1B, AHCY, EPGN, KIR2DS4, PRKAB1, CCL13, ADAMTS1, F10, ANXA3, FCRLB, LILRA5, PYDC1, MIF, TIGIT, CPXM2, FOXJ3, SWAP70, MEGF10, EZR, UROD, SNAP29, WFDC2, PRCP, GZMA, RBM17, MERTK, SEPTIN8, IL20RA, C1QL2, FXYD5, SPINK1, TNFSF12, ARB2A, CTSV, SERPINB6, CLEC6A, VTCN1, LGMN, VCAM1, ENDOU, KIFBP, ZBP1, PSAP, SMAD3, CNTN5, HEG1, SCARB2, ST6GAL1, CKAP4, CEP43, ITGA11, NRP2, CXCL1, TPSD1, CXCL12, PDGFC, HMOX1, TMPRSS11D, LIPF, EHBP1, CRACR2A, CHLSN, DNAJB14, ACHE, BOC, F3, STAB2, PTPRS, PLSCR3, GIPC3, PRSS2, NUB1, DDHD2, CD74, CDNF, PINLYP, SCGN, NID1, FNTA, HDDC2, S100A11, LMOD1, GASK1A, DTX3, GART, NOS1, SRP14, NRTN, CA3, COL4A1, VCPKMT, FUOM, HLA-E, TGFBR2, ADAMTSL4, CD40, VNN2, PRDX5, MITD1, NXPH3, LIFR, ITGA5, MTHFD2, MMUT, APCS, CD22, TNFRSF19, GLRX, LGALS3, LAT, IL31RA, WASHC3, AREG, CLMP, CDKN1A, TNFRSF9, TNFRSF12A, CNTNAP2, CD69, CDH2, FAM3B, CRADD, GSTT2B, BACH1, IL4R, VSIG10L, TACSTD2, PTGR1, IGSF3, TCL1A, FOLR1, TTR, NHLRC3, TP53I3, PXDNL, KRT18, SERPINI2, CHAC2, YAP1, CCL11, OTOA, DCXR, PLAT, LPA, EBAG9, NPPC, LAMP3, SERPINI1, NOS3, KLK12, TFF3, CTRL, LZTFL1, PRDX1, ODAM, RBPMS2, ANXA2, NOS2, PPP2R5A, NT5C, KLK11, TNFRSF6B, SCGB1A1, F7, LMNB1, CTSD, SERPINE2, PI16, PAFAH2, QDPR, FSTL1, TRIM5, ROBO1, ARSA, IL36A, SEL1L, MSR1, XPNPEP2, BTN2A1, MAPK9, GPC1, POMC, NAAA, CD27, UBAC1, KIR3DL1, ADAMTS13, GIPC2, STAMBP, VEGFA, SETMAR, FABP2, MYDGF, MME, TIMD4, GCHFR, ADAMTS8, ANGPT1, SF3B4, NAMPT, CACYBP, GAL, LTA, PPIE, ENPEP, LY75, MILR1, ITM2A, SLAMF1, SCAMP3, S100A14, EFCAB14, PI3, OLR1, PARP1, SPINT3, CLEC4C, PRDX2, TNFRSF10C, HCLS1, DNAJA4, GP2, SLAMF6, TMPRSS15, ARSB, TMED8, PMM2, DCTPP1, TMSB10, EXTL1, MUC2, CCL15, IDO1, TBCA, ANGPTL4, CTHRC1, CELA2A, DBI, MTHFSD, GLB1, TRIM58, LRRN1, RNASET2, CCL19, GMFG, TMEM25, CD4, CCN3, AGER, CFHR5, TIMP2, CXCL11, ERP44, CXCL8, RTN4IP1, TGM2, THBS4, SPON1, OGFR, FGR, BPIFB1, NPTX1, CA9, F11, HAVCR2, C19orf12, CD72, INPP1, ZBTB16, PVALB, MARCO, IGFBP7, BSG, COL28A1, SELP, HSPA1A, LGALS4, PGD, NUCB2, IMMT, SMARCA2, CLU, LGALS1, BRSK2, GBP4, CXCL10, C8B, GP1BB, APOE, AOC1, HAVCR1, LY96, LY6D, MOCS2, PPM1F, APBB1IP, RBKS, RELT, TNFRSF10B, CCL27, ADAM9, IL22, ABHD14B, DNAJC21, ENPP7, KLK1, ART5, AKR1B1, FCGR2B, SSC5D, SNX2, REG1B, TBC1D23, ADGRB3, C6orf58, VIT, CC2D1A, BAG3, ABL1, PSMD9, AOC3, F11R, PTGES2, RNASE1, BID, SNED1, LAIR2, PAEP, CSF1, SERPINB9, SPRR3, BGLAP, ASGR1, SCN4B, HDGF, JAM2, DAPP1, GMPR2, BCAM, FUCA1, PDLIM7, VAMP5, XCL1, VSIR, CFB, CAMKK1, ADD1, SMOC1, FURIN, EPHA4, CCL26, LYPD8, KLRF1, CD164L2, NPC2, RRM2, NTRK2, IL17RB, IL34, SAXO6, OPTC, TJAP1, ALCAM, CCL24, CFHR2, PSCA, NFE2, DMP1, CDA, IL10RA, IL2RA, TNFRSF21, EDN1, INPP5D, P4HB, GBP1, PKLR, CCDC50, PRG3, MMP1, FCRL6, CXCL9, GDNF, CTSL, KLK3, APOD, TNFSF11, DTYMK, SEZ6L2, PGF, IL7, PDIA4, HLA-A, PIK3IP1, GCNT1, STX16, CD226, IST1, HSPB1, NSFL1C, CARHSP1, TPP1, RNASE3, CD164, CDHR2, IL10, MDK, GRN, CXCL14, MDGA1, SULT1A1, ITIH3, SPON2, AFP, ADM, SPESP1, SMPDL3A, BTC, STC1, GPC5, PGA4, FAM171B, RETN, PRKG1, PLA2G7, KIRREL2, DAG1, C7, ROR1, CLEC4G, TLR4, ABO, CEACAM20, COL6A3, FCRL1, UROS, TXNDC5, ATP5IF1, TNFRSF11B, LMNB2, CPPED1, NELL2, VSIG2, PMVK, FLT3, CNTN2, CDH15, EDIL3, RNASE10, GAS6, MESD, CD209, MAPK13, ADGRE2, NCR1, HMCN2, HS6ST1, AFAP1, FKBPL, ARHGAP25, LACRT, LYPD3, TIPE2, MANSC4, PNLIPRP1, RNASEH2A, B3GNT7, MYBPC2, MDH1, SCG2, TNFSF13B, APOA1, SUMF1, HBZ, ADGRE1, SNX18, CD34, PDGFRA, RNASE4, ADH1B, TNFAIP2, PDGFRB, CA6, ESM1, CST1, SUSD2, MAP2K1, UPB1, CCN4, KLK8, CD300E, PXN, CCL20, NUMB, RALY, KLK13, CXCL16, HSDL2, TBC1D17, ITPA, STAT2, CRYM, NCAM1, APOH, NFKBIE, CLEC5A, PRSS27, MET, ELOA, KEL, NAP1L4, OMG, NOMO1, SEC31A, TGFB1, CA11, GATD3, GSTA1, MIA, IL18R1, TANK, M6PR, CLEC4M, DBN1, IL16, GFER, SHBG, PGLYRP4, IL20RB, PLA2G10, GRK5, CSF3, ACP5, LILRA3, LECT2, NID2, OXT, MYOC, DLK1, TG, LGALS9, AKR1C4, ARFIP1, FGF21, GIMAP7, DNPEP, ACVRL1, GALNT3, TFRC, RGMA, DCN, CD274, CSF1R, CPQ, IL17RA, PKD1, MLN, FGL1, CST3, LRPAP1, MTR, CFD, CLUL1, IFNG, KLK10, RARRES2, CCL16, NT5E, PIBF1, NFU1, APOF, ENO1, MANSC1, MPHOSPH8, CAPG, PLXDC1, CD6, PLB1, ASPSCR1, IGHMBP2, LHPP, ESYT2, ENTR1, LGALS3BP, FCER2, LILRA2, CNTN1, LATS1, HRC, TMEM132A, IL18, MMP9, MSRA, CDH17, TIE1, ACE, YES1, TXNDC9, PRR4, ACRV1, TSC22D1, STXBP1, SPP1, CDC27, PTPRM, TNFRSF11A, PRTN3, SUGP1, LUZP2, FUT8, IL6R, HMBS, DARS1, RRM2B, MAN2B2, TREM2, GFRA1, MICALL2, CD207, NAPRT, TFF2, TNFRSF13B, ALDH3A1, FETUB, GAS2, KYNU, NME3, MMP8, GGH, CD2AP, PLPBP, OSMR, CR2, MELTF, PTPRH, MYOM2, IL18BP, ITGA6, TBCB, DNAJB6, CXCL5, MMP10, CD38, ADAMTS4, LAIR1, BCAT1, FABP4, PLA2G1B, ECM1, PM20D1, NOTCH3, PAG1, CCDC80, ADGRE5, PILRA, AMY2A, KLK14, MSTN, GIMAP8, EPHB6, TXNRD1, AMOTL2, FNDC1, CDSN, PLTP, CD80, PTPRK, DPP6, ADAM22, CCL5, FCRL5, GHRL, SFTPA1, FCN2, ADIPOQ, CD302, QPCT, GLO1, F2, TSPAN1, MRC1, PSME1, CASP9, KLK15, ISLR2, LPO, CSTB, AMBN, CLEC4A, PROK1, TLR1, HSPA2, LYZL2, KIR3DL2, PCDH7, COMMD1, WFIKKN2, JAM3, MTSS1, SMPD1, SERPINF2, GDF15, GPRC5C, PLA2G15, ENPP5, APPL2, WNT9A, REG4, CRTAM, TK1, CTSZ, SIGLEC7, CRIM1, ASPN, FBLN2, NCR3LG1, DBNL, THOP1, ORM1, ST13, HADH, SIAE, SCARA5, FAM3D, CD70, MSMB, SLITRK6, MBL2, LAT2, TIGAR, CREG1, GHR, SIGLEC9, SPINK4, AHNAK, TNFSF10, RTN4R, DNAJB1, PCDH9, CEP170, ICAM1, C1QTNF6, LAP3, CD101, DPY30, GGACT, PEBP1, SEMA4D, ITIH4, DDT, RASSF2, DPEP2, SUSD4, RNF149, TPSAB1, CTSS, TSPYL1

Column: CNS-30-e14817-s001.xlsx-STable3-Unnamed_24
Genes (1970): CA12, MAPKAPK2, IGDCC4, CDH5, SERPINI2, PILRB, TTR, NOTCH2, IL1R2, SNX15, PRKAR2A, CCL18, NHERF1, PROK1, MRI1, TCN2, CST7, HAVCR2, CTSE, CD274, PZP, USP28, SPINK6, CCL3, SIGLEC9, ICOSLG, IL36A, CRIP2, EDAR, NFKB1, AHCY, RNASE10, HSPA2, NRP2, KITLG, TNFRSF13B, LHB, DTX3, TGFBI, DPP7, SMPD1, CCER2, MSTN, LBP, DSG3, MANF, C19orf12, TNFRSF1B, FBN2, CTSD, PADI4, ITGAM, ALPP, B4GALT1, RTBDN, LYVE1, PADI2, MICA, BACH1, CLEC4A, IL17RA, FCGR3B, KLK4, CD302, CEACAM16, LGALS4, CHMP6, SERPINA3, GPNMB, MECR, PYY, DLK1, SERPING1, NUCB2, CD59, SAXO6, HSPB6, NCAM1, APPL2, LDLR, CHRDL2, NEXN, CDKN1A, SERPINB8, MSR1, WFIKKN1, PCDH1, CRHBP, ITGB7, SLITRK6, APOM, CTHRC1, MCFD2, CCL17, MELTF, PLXNA4, CA13, LILRB4, FBLN2, DLL1, LGALS3BP, CXCL5, KIRREL2, CD38, MATN2, CST5, CNTN1, SH2B3, NOTCH3, NHLRC3, CDON, HBZ, FOLR3, NIT1, BCAN, GATD3, TP53, AMBP, RPE, ACP6, FSTL1, LTA4H, STX7, HLA-A, EDDM3B, CASP10, GALNT5, FOLR2, KLK6, CFH, FCRL2, SPP1, PI16, HPGDS, GPC1, CLEC5A, GASK1A, PLTP, ITGBL1, HSBP1, VAV3, NPPB, DEFB104A, TANK, VSTM1, AHNAK, FAM171B, IL20RB, GRHPR, SBSN, TFPI2, HS6ST1, PGA4, TXNDC9, DTNB, IL15RA, PCDH9, GP1BB, RWDD1, CNTNAP2, GSTA1, PGD, TNFSF8, INPP5D, MTSS1, OTOA, SMPDL3A, F2R, STX16, EFNA1, WFDC12, SLAMF8, IL16, PVALB, RNASE4, BTN2A1, CD300E, ANPEP, DARS1, LTBP2, RILP, ERBB2, GPRC5C, UNG, ECE1, SERPINF2, TNFAIP8, CBLN4, TRDMT1, WASHC3, REEP4, EREG, EIF2AK3, SUMF1, RNF149, FGFBP2, DDI2, CREG1, PSCA, SNAP25, VTCN1, DNAJB1, CDH3, AMY1A, CD22, BCL2L15, PPME1, DPY30, GP6, PTPRB, VSIG10L, GCLM, SUMF2, PODXL, IFNG, FAP, NT5E, TGFB2, IDUA, PENK, GBP4, SFRP4, PRSS22, RBP1, TRIM5, PRTN3, WARS1, F3, PEBP1, COCH, CGB5, KLKB1, ABHD14B, RABEP1, ATXN2L, CLPS, SLC4A1, ENO1, GGH, CD27, NINJ1, GNPDA2, SCARF1, ROR1, ANGPTL4, VEGFC, POMC, MBL2, PAXX, GPHA2, LRTM2, GRPEL1, TBC1D17, KLK13, NPY, ICAM1, KIAA0319, ADAMTSL5, SFTPA1, BTN1A1, SPINT2, CTSS, INHBC, APBB1IP, VWA1, ANXA10, MAP4K5, DBNL, PMVK, PARK7, CEACAM1, CCL19, ITPA, EHD3, KEL, CCL16, ENG, CCN4, TNFRSF9, STAT2, FLT3LG, CTSC, ITGAV, OXCT1, HPSE, LPA, GPR37, SERPINB9, SPRED2, PRR4, ASAH2, LRRC37A2, LAT, PNLIPRP2, KIFBP, IGSF9, ADA, CXCL13, PLB1, CDHR2, CEACAM5, CALB1, EPHA2, HCLS1, TREH, BOC, LMNB2, AMOTL2, AIF1L, C1S, CALCOCO2, CD58, DPT, FIS1, IL17C, CPOX, TIGIT, LAIR2, KIR3DL2, NCR1, ISLR2, CASP8, FGFBP3, AMN, CTSO, MDK, CANT1, CLU, CLEC1A, PI3, CLEC1B, SNED1, TNFRSF10C, SULT1A1, LYPD3, ANGPT1, MEPE, CPB1, ENTPD2, PCOLCE, INSR, ITM2A, PCDH7, CPA4, GM2A, LIFR, REG3G, DNAJB14, CYTL1, NADK, CD1C, F12, GGT5, GC, PRDX1, ITIH5, CASP1, ERBB4, GPR158, KIF1C, CGB8, CERT1, ENTPD5, PLCB2, KLK7, ADA2, OBP2B, ACAN, LAMB1, GGCT, TACSTD2, SFTPD, CRIPTO, FCRL1, LECT2, TNC, CST6, SPRR3, PRKD2, BCHE, ERI1, EVI5, PTPRZ1, CPVL, TEF, BOLA2B, TFF2, STC2, MB, PRDX3, SERPINA1, CCL7, BMPER, CLIP2, SUGP1, AXIN1, CRTAC1, CST3, ICAM4, MTIF3, SIRPA, CD163, EIF5, RTN4R, CXCL8, TGFA, LYSMD3, FGF23, IL10, DBN1, C9, SIAE, GFRA1, PCSK9, MTUS1, CXADR, GMPR, ADAMTSL2, UROS, NAAA, NAP1L4, CBLIF, CPXM1, LAMA4, PARD3, SERPINA5, HIP1R, MERTK, MINDY1, FST, ARG2, NOS2, MYBPC2, CDNF, PLSCR3, ACE, TNFSF14, EBI3, SORBS1, CD207, MRC1, CSF3R, KLK14, MIA, EPHA1, UNC5D, PDGFRA, FNTA, TNFRSF21, WFDC2, PXN, DSCAM, RRM2, ACP1, WIF1, F10, SLAMF1, KLRD1, CNTN5, RARRES1, CHGA, NFKBIE, TEK, S100A12, PPBP, FN1, STX8, TSC22D1, SUSD4, CCL15, HEBP1, NECTIN4, CDSN, EPHX2, JAM2, APOH, FGF21, ROBO2, PDIA5, SEL1L, MICB, PTK7, DDHD2, IL12B, BTN3A2, TBC1D23, IGFBP6, COLEC12, MET, CGREF1, MUC16, NFE2, SEPTIN9, SLC39A14, ITIH4, NPC2, AP3B1, PTPRS, CD177, ANG, CSF2RB, TACC3, CTSZ, FXYD5, TIMP4, IL19, SMOC2, LAG3, HDGF, IQGAP2, SLAMF6, SIRPB1, CEMIP2, REG3A, IL1RN, GLO1, GHRL, MPI, EDIL3, CXCL11, ADGRD1, PSTPIP2, VSIG2, HRC, CCL25, SPINT1, CCN1, CRYBB1, SPON2, KLK3, DNER, CES2, DDT, PTX3, FUT5, TLR4, BLNK, GUCA2A, CCDC80, THBD, DPEP2, FUCA1, LRP11, CD40, ACOX1, MMUT, IL6ST, TNFSF13, SPINT3, STK4, HBQ1, VASN, CD300C, FABP6, MMP10, COMMD1, GRP, PLXDC1, PDGFRB, APOA1, LY9, CD300LF, PDCD5, ERC2, MILR1, FLRT2, MPHOSPH8, GALNT7, HGFAC, ARG1, GPIHBP1, CRNN, AGRN, PECR, SELPLG, TBCB, GFRA3, FOXO1, AZU1, SEMA3F, CEP112, ALDH3A1, CA2, CEP43, CASP3, TNFSF13B, COL4A1, FADD, CHLSN, CPTP, IGSF3, SHISA5, LSP1, MEP1A, ACRV1, SERPINA11, FABP2, CNTNAP4, REG1B, GMPR2, MAPK9, COL15A1, PDGFC, NFATC1, PPP2R5A, ISM1, TNFRSF10B, COL6A3, PLA2G4A, NUDT5, ENTR1, MFAP4, ADM, SCGB3A1, BLVRB, GPC5, ARHGAP45, PIBF1, LYPD8, MCEE, CFD, CLEC11A, PCDH17, KLK1, HRG, CA11, HLA-DRA, SEZ6L2, SORCS2, NAPRT, WNT9A, CWC15, CD28, TIGAR, ING1, CNP, CD200, ANGPTL2, SPINK8, DCN, LGALS7, TYMP, CCL4, PRTFDC1, MDH1, TFF1, FABP5, CLEC4G, SLA2, CALCA, LPL, TYRP1, DBH, CLC, C1R, TSPAN8, DPEP1, ICAM2, PDZD2, THY1, PYDC1, CD5L, YOD1, CHL1, GALNT3, AMIGO1, PRCP, SUSD2, ADIPOQ, CLEC7A, CIT, HMCN2, LMOD1, SAT2, GCNT1, DEFB4A, CLEC4C, EPHA4, SORT1, IL12RB1, ATOX1, CFHR5, AP1G2, PROS1, EGFLAM, KIR2DS4, IL17F, CALB2, BSG, CCN3, CFI, PDE5A, C4BPB, MGLL, MXRA8, CELSR2, ECM1, C1QL2, OXT, RALB, ZFYVE19, BACC1, DOC2B, CCL26, SUSD5, GP1BA, CDH15, SAMD9L, SERPINE1, VPS4B, CPA1, SCAMP3, GCHFR, FCN1, DXO, TMSB10, CIAPIN1, BAIAP2, RET, NUMB, OGFR, DCTPP1, PPIE, SNX9, DNMBP, CDH2, ACAA1, TNFSF10, ECHS1, PTS, SCARF2, COL5A1, CMC1, ZPR1, IL22, NCS1, PKD1, TMPRSS11D, SERPINH1, NOMO1, SOD3, ITGA6, JAM3, MAVS, PGLYRP2, NME3, PTGES2, TFRC, SF3B4, PTPRM, SPINK1, TRIM21, RPL14, TREM2, CRACR2A, ERBB3, C1QTNF9, GSTP1, PPP1R14D, SERPINA12, C2CD2L, GLB1, F11, GZMB, ENPP7, AMBN, PTPRN2, CLEC4D, PRSS53, LTB, PF4, MARCO, DDAH1, LGMN, DNM1, MAX, GAS2, MAN2B2, NECTIN2, B3GNT7, IGFBP3, TNFSF12, TINAGL1, IL4R, ENTPD6, FGFR4, BMP6, ITIH3, CTSL, TGFBR1, AARSD1, ARB2A, ATXN3, CD164L2, CCL14, GAL, PRG3, AMY1B, VWC2, MYOC, ADAM15, TG, TNN, TNFRSF4, HDDC2, ITGA2, CCDC50, EGFR, RAD23B, PKN3, CD80, CCL21, GALNT2, CTRB1, SFRP1, FAM13A, BNIP3L, CCN2, DNAJA4, SERPINC1, COQ7, IFNGR1, SMOC1, PON1, NAA80, VWC2L, JPT2, GDNF, SCPEP1, HS3ST3B1, DNPH1, RBP5, NUB1, GLT8D2, BRSK2, HYOU1, ORM1, NPDC1, PRELP, SDC4, ANGPT2, MEGF11, SPRY2, SRP14, CPM, GALNT10, RLN2, PPM1F, ACADM, RNASE6, SEMA4D, RBP2, TCTN3, CCL20, UPB1, TALDO1, FCGR2B, BPIFA2, SCG2, FLT4, LRRN1, NPTX2, GIT1, DEFA1, DRC8, LEPR, MCAM, PTPRR, VAMP8, SEC31A, PPL, TRIM40, EIF2AK2, LYAR, QDPR, ADGRE1, EPS8L2, TNFRSF14, SOD1, NCAM2, DKK1, ARHGEF5, AFP, RECK, TJAP1, TPMT, MAMDC4, ACY1, CDHR1, TXNDC5, IL31RA, C1orf56, CTRL, ART5, CCL23, CTSB, TCL1A, RRM2B, PDCD1LG2, BOLA2, VCAM1, TNFRSF12A, VSNL1, TIPE2, IFI30, LAMP1, CENPF, IL17D, CES1, CPQ, PAPPA, CXCL10, PTPRK, NFASC, ACYP1, CXCL9, OCLN, LGALS8, LIF, VCAN, PSMD9, MAMDC2, CDH23, PSME2, BTD, S100A11, IDO1, ASGR1, PROCR, ALCAM, DAPP1, SPTLC1, ABO, GIP, PM20D1, BCL2, SNX2, OSMR, GP2, ERN1, IL18R1, SERPINA6, GFRAL, COL24A1, GSN, PSG1, INSL5, CLSTN3, LACTB2, BPIFB1, CD74, CD226, NT5C3A, PRTG, SLC39A5, DKK4, STAB2, IL5RA, EFNA4, CYB5R2, LGALS7B, MUC2, BANK1, VEGFA, GIMAP7, FHIT, CD34, ENO3, TIE1, RAB11FIP3, PDGFA, MZB1, YES1, CXCL1, HPCAL1, IL1R1, GIMAP8, FCRL5, SHMT1, CLEC14A, ADAMTS4, ALDH1A1, PDIA4, TXNRD1, CCL24, NELL1, SMPD3, SNCA, BMP10, GOLGA3, TDP1, AKR1B1, CD276, ASPN, ADAM9, NPTX1, LAP3, SERPIND1, CHAC2, PAEP, IL36G, PDCD6, IGF1R, APOA2, ANGPTL7, CD86, ERMAP, RARRES2, FUT3, CTF1, HSD17B14, TPPP3, GHR, ENPP6, VMO1, ACHE, CCDC134, CD46, IMMT, IMPA1, NID1, STXBP1, SSC5D, SSC4D, P4HB, TXNDC15, AMFR, HAGH, LZTFL1, DNAJC21, S100P, GIPC3, SCARA5, AREG, TNFRSF11A, MANSC4, IGHMBP2, LXN, PTH1R, AGR2, LATS1, MYDGF, KRT18, WASF3, HMOX2, AOC1, CKAP4, SYTL4, CLEC6A, CEACAM6, TEX101, FGR, MEGF10, CEACAM8, OSCAR, CD69, TMPRSS15, IDI2, APCS, STAMBP, GAS6, DCBLD2, DYNLT1, C1orf116, MMP13, AHNAK2, GLRX5, ANXA2, LRCH4, RBM17, SERPINB6, OLFM4, PODXL2, SELE, HSPG2, TMEM25, CDH1, PDCD1, MFAP5, TGFB1, CAT, IGSF21, PLIN3, NXPH3, LONP1, HSPA1A, CEP85, SPAG1, IFIT3, CTRC, AHSG, KIT, CCL11, TLR1, RTN4IP1, CLEC12A, IL22RA1, PEPD, IFNL1, LY75, CNTN4, MTR, LILRB2, C5, CEACAM21, NOS3, B4GAT1, AIF1, CD55, GRIK2, PSME1, AGRP, PIGR, CD48, CAMKK1, CTBS, SLURP1, SESTD1, ENPP2, EDN1, SERPINA4, PIK3IP1, CD8A, DNAJC6, FOLH1, APOL1, PSRC1, FURIN, CA14, CFHR2, LRG1, FGFR2, NUDT16, HEXIM1, TSPAN1, CAPN3, RNF43, ANXA4, BAMBI, CSF2, WWP2, AXL, COL2A1, SIRT2, LRRC25, NCR3LG1, ATXN10, TP53I3, MOCS2, FKBP1B, ADGRE2, ERP44, NPPC, DSG4, CRH, ADAM12, PRG2, OLR1, NOTCH1, TFPI, IGFBP4, PRRT3, QPCT, LY96, ANKRD54, IL18BP, GRK5, TPK1, C3, CDC27, IL18, IGSF8, ULBP2, MSMB, CHCHD10, IL1RAP, TPR, PLXNB2, HADH, CD244, PLAT, TNFSF11, CD63, SETMAR, CRYZL1, F7, SPARC, RELT, AKT3, ACY3, SCGN, FCAMR, TIMP3, ENSA, TSPAN15, MSRA, GUSB, M6PR, TNFRSF6B, HS1BP3, CNDP1, RNASE3, CR2, THBS4, WFIKKN2, ARHGEF10, CD209, CA1, C1QTNF5, RSPO1, IL17RB, ATRAID, RPA2, TNFRSF11B, ADAMTS1, PVR, YAP1, PMM2, AMIGO2, NMNAT1, CACYBP, BLMH, C2, FUOM, MASP1, MMP8, COL1A1, FSHB, TCN1, SEMA7A, ANXA3, BST1, CHI3L1, CSPG4, BCAT1, KHK, KIR3DL1, IRAK4, NPTXR, ANGPTL1, VSTM2L, PLXDC2, PRAP1, C1RL, CCN5, PNLIPRP1, CEACAM19, PCDHB15, LHPP, ESAM, BID, THTPA, NAGA, PXDNL, TF, TIMP2, APP, RIDA, LRPAP1, CCS, DAPK2, ITGA5, APOD, TNFRSF8, PTN, MGMT, FAM3B, VSIR, CARHSP1, PNMA1, CCL5, S100A3, SERPINF1, S100A4, ADGRE5, MOG, SNAP29, AGXT, XCL1, FRZB, PLA2G2A, MCEMP1, PTPRC, GFAP, LMNB1, EBAG9, FABP1, IST1, NCF2, CSF3, ITGB5, VNN2, EHBP1, FKBPL, CRISP2, STC1, HYAL1, CKMT1A, SPESP1, PIK3AP1, IL32, CRTAM, PCBD1, IFNAR1, DRAXIN, MIF, PPCDC, KRT19, PKLR, SMARCA2, ODAM, VEGFB, S100A16, APRT, PACS2, NCAN, SPARCL1, FARSA, CCL8, ELN, PGF, CXCL17, TIMM10, COL9A1, TMED8, ADGRB3, IGFBP1, ALDH5A1, INHBB, OMP, FGFBP1, PSAP, FCER2, CD164, C7, ECI2, PSAPL1, AMPD3, CHIT1, KAZALD1, DOK2, DCTD, IL33R, ZBTB16, PTPRF, PLA2G10, UBE2L6, EFCAB14, NPHS1, TBCA, GSTA3, SH3GLB2, SCN4B, TNF, TGOLN2, FOXJ3, HNMT, CPPED1, ZBP1, DPP10, WFDC1, GNLY, PON3, RBPMS2, FES, GNPDA1, ANXA11, FGA, ARFIP1, CLEC3B, FBP1, FLT3, TIMD4, GDF15, CAPS, INPP1, FCGR2A, ENPP5, SUOX, CA3, SIGLEC6, PRDX6, MMP1, EDF1, LTA, ITPR1, RASSF2, CLIC5, F11R, LACRT, DUSP13B, DBI, IGFBP2, MMP7, CD7, SAA4, KLK11, DCXR, LTBP3, SDC1, SLMAP, TMPRSS5, APOC1, FTCD, CEBPB, ACVRL1, MEP1B, SIGLEC7, TAFA5, LGALS3, BTC, NELL2, PLA2G15, FOLR1, ART3, LRIG1, BPIFB2, PHACTR2, INSL4, KLRK1, GBP1, PRSS27, CDH17, EFEMP1, A1BG, DECR1, YJU2, MMP3, FETUB, TGM2, MME, COMT, SDK2, PILRA, TOP2B, CRELD2, SCGB1A1, SELP, LIPF, DTYMK, NMI, GZMH, VGF, CRYGD, CDA, CD79B, MITD1, ANXA5, CTSF, KLRB1, MYOM2, PRSS8, LGALS9, UROD, TRAF2, LILRA5, C2orf69, ADAMTSL4, CD14, CTSH, AKR7L, ENPEP, GRN, FAS, NIT2, CXCL12, KIR2DL3, MUC13, ASAH1, ACADSB, C1QTNF1, BCAM, SNX18, PAMR1, CNTN2, VAT1, TK1, ARSB, SIL1, PRKG1, PSMG4, RGMB, CELA3A, RGMA, DDC, EZR, ESYT2, SPON1, LAYN, NOS1, AKAP12, OPTC, BDNF, KLRF1, PGLYRP4, ENAH, TNFAIP2, IL36R, TXN, GIPC2, SCLY, TRIM58, ROBO1, SCARB2, CD72, PTGDS, DPP6, ACRBP, PRKAB1, CHCHD6, IL10RB, GMFG, CETN3, THBS2, PALM2AKAP2, LILRA2, MATN3, AAMDC, FASLG, SERPINE2, COL3A1, PDZK1, KLB, PTGR1, TDRKH, GPA33, GLRX, AFAP1, ICAM5, HSDL2, FNDC1, IGF2R, CX3CL1, CASP7, RANBP1, SCRN1, ADAMTS15, AFM, MYO9B, CDH6, PRDX5, ADGRG1, GZMA, ADH1B, C1QA, BCR, FCRLB, PRND, PCSK7, PALM, IFNLR1, LCN2, BST2, SNCG, LYZL2, LCAT, CACNB3, FDX1, ADAMTS13, TNFRSF13C, GFER, AMY1C, SORD, SPOCK1, GSTM4, GNAS, CCL22, CSTB, MDGA1, MPO, RALY, CD6, GORASP2, NRP1, HLA-E, AGT, GGACT, CLSTN2, SELL, LAMP3, CXCL16, PGLYRP1, MLN, CDHR5, SPINK4, FKBP7, PKD2, CA9, GART, PAFAH2, TGFBR2, DNAJB6, APOE, THPO, NTRK2, GPR15LG, LILRB5, LY6D, ITGB6, EPHB6, LRRFIP1, NTF3, IL10RA, PLA2G1B, CD300LG, LAIR1, CRADD, KLK15, SH3BP1, LEFTY2, CRELD1, CLEC4M, CLMP, VAMP5, RNASE1, CPE, CXCL14, GRAP2, VWF, RHOC, DSC2, LDLRAP1, NAGK, RIGI, ANKMY2, CEP20, BGLAP, SDCCAG8, TOR1AIP1, CD2AP, KLK12, PARP1, CD160, PROC, OGN, REN, MTHFSD, ITGB2, UMOD, ZBTB17, EPHB4, IGFBPL1, PER3, PAG1, CLUL1, VASH1, CSF1, HAVCR1, RBP7, LILRA6, THSD1, TYRO3, KDR, SLIT2, MAP2, LILRB1, AMY2A, FUT8, GBP2, PEAR1, REG1A, SV2A, FKBP5, ITIH1, ST6GAL1, FCRL3, SKAP1, CCL2, VTI1A, NAGPA, FAM20A, F13B, NHERF2, FGF2, NT5C, PHYKPL, ABL1, MTHFD2, LUZP2, GFRA2, EGFL7, IL7R, CD300A, SCP2, TPSAB1, CRISP3, MMP12, KYNU, MYOM3, NRCAM, RABEPK, MAD1L1, SPINK5, IPCEF1, SLAMF7, ADAMTS16, F2, FSTL3, NUDT2, XPNPEP2, LCN15, CD84, UBAC1, PCDH12, TPSD1, APEX1, DKK3, SUSD1, ST13, ADAM22, ZP3, WASF1, ACTA2, PRSS2, HSPB1, DUSP29, CEP170, KLK8, PAM, PPP1R14A, IL2RA, PINLYP, CKMT1B, ROBO4, DTD1, AHSP, SWAP70, CGB3, TLR3, GSTT2B, MNDA, S100A13, CD83, CD36, APOA4, HMOX1, DEFA1B, CGA, CA5A, CD200R1, CD4, VNN1, FGF5, PFKFB2, OGA, OPLAH, SGSH, MAPK13, DAG1, LRIG3, PHLDB1, FKBP4, KRT5, NID2, DPP4, CCL13, EXTL1, FABP3, HJV, SIGLEC8, UXS1, COL18A1, ARHGAP25, PTPRH, TNFRSF10A, C6orf58, SEZ6, GLA, CD70, IL34, CPA2, ADAMTS8, CNPY4, DNPEP, CTSV, CFB, LTBR, NRTN, ESM1, BAG3, CILP, CD109, FCER1A, PRDX2, FCN2, CES3, THOP1, SCG3, AGER, CHGB, SMAD3, PBLD, SEPTIN8, RNASET2, CSF1R, ECHDC3, PON2, SLC16A1, SIGLEC10, MST1, METAP1D, MMP9, ASPSCR1, CASP9, APOBR, NAMPT, SHBG, HIP1, OMG, SLITRK1, IL7, ATRN, TFF3, SULT2A1, HMBS, ITGAL, RABGAP1L, SCGB3A2, TGFBR3, ASGR2, TMEM132A, FABP4, PLPBP, FGL1, RBKS, ENDOU, MSLN, PLAU, AOC3, CD101, POSTN, GGT1, PECAM1, RETN, CAPG, CD248, MEGF9, DMP1, TNFRSF1A, COL28A1, IL6R, LRRC38, SELENOP, TPP1, PLG, TBCC, IL20RA, ITGA11, APOF, LPCAT2, DHRS4L2, USP8, CLGN, S100A14, BOLA1, PDLIM7, AMY2B, VSIG10, DEFB104B, NPL, SHPK, FCAR, OSM, NFU1, MICALL2, CALCOCO1, ADAM8, C8B, MVK, ACP5, SFTPA2, KLK10, SERPINA9, FABP9, RILPL2, PLAUR, CST1, CDCP1, CFHR4, REG4, TNR, SERPINI1, EPO, CHAD, LPO, NTRK3, CR1, SEMA6C, ARSA, ADH4, SPINK2, IGFBP7, ADAM23, PLEKHO1, ARL2BP, AKR1C4, TST, CRIM1, ADD1, EFHD1, PLA2G7, TRIM25, ICAM3, RNASEH2A, SEZ6L, MINK1, SIGLEC1, GPD1, EGLN1, ATP5IF1, DEFB4B, MAP2K1, MESD, VCPKMT, ST3GAL1, ASRGL1, CD33, MAN1A2, TNXB, VIT, DKKL1, EPGN, CNTN3, MANSC1, CXCL6, ELOA, TSPYL1, CA4, CALCB, HEG1, COMP, TNFRSF19, CCL27, SERPINB1, LCP1, CLEC10A, TREML2, ATP6V1G2, XRCC4, SCRG1, MFGE8, C1QTNF6, LAT2, HGF, CC2D1A, TTF2, RSPO3, NEO1, ANGPTL3, NSFL1C, QSOX1, DDR1, IFNGR2, EPPK1, S100G, CPXM2, CEP152, CHMP1A, FCRL6, CEACAM20, CPB2, CA6, TWF2, CD5, CRYM, CELA2A, SOST, DSG2, LGALS1, FAM3D
